Source: Rummagene, which extracts columns of genes from supplementary tables. Genes are given as human symbols even where the study used another organism, and not in the table's order.

Genes (11): TYMS CBS MTRR MAT2B DHFR MAT2A MTR MTHFD1 MTHFR AHCY BHMT
Column: v1.xml-Table_2-Gene; v1.xml-Table_3-Unnamed_0

Paper: PMC2790326
